Paper: PMC7791713
Gene lists read by software from the paper's tables and supplementary files (Rummagene). Names were converted to human gene symbols, whatever the organism studied; row order is not kept.

Column: 13287_2020_Article_2045.nxml--Gene
Caption: buffer (Qiagen) containing β-mercaptoethanol (Sigma-Aldrich) at − 80 °C. The samples were crushed in **1**  Primers used for qPCR for ovine genesACANCOL2A1COL1A1COL10A1SOX9RUNX2GAPDH
Genes (7): COL10A1, ACAN, RUNX2, GAPDH, SOX9, COL2A1, COL1A1
